Paper: PMC1868939
Source: Rummagene, which extracts columns of genes from supplementary tables. Genes are given as human symbols even where the study used another organism, and not in the table's order.

Column: gb-2007-8-3-r32.nxml--Genes_by_gene_class
Caption: the SVR ratios shown in equation 2 (see Materials and methods), we found that 4**3**  List of ion channel genes exhibiting alternative splicing in patients with Alzheimer's DiseaseCalcium channelsCACNA1ACACNA1CCACNA1GCACNA1ICACNA2D1Chloride channelsCLCN2CLCN6CLCNKASodium channelsSCN2A2SCN7ASCNN1DPotassium channelsKCNAB1KCNAB2KCNF1KCNG1KCNH5KCNMB2KCNN1KCNQ2KCNQ3GABA receptorsGABRA3GABRA5GABRA6Ionotropic glutamate receptorsGRIK2GRIK4GRIK5Transient receptor potential cation channelsTRPM7FXYD domain ion transport regulatorsFXYD5Inositol triphosphate receptorsITPR1Two pore segment channelsTPCN1MucolipinMCOLN1Ryanodine receptorsRYR1Miscellaneous other ion channels/interacting proteinsTM4SF11 (plasmolipin)GMRP-1 (potassium channel tetramerization protein)
Genes (34): BTBD10 CACNA1A CACNA1C CACNA1G CACNA1I CACNA2D1 CLCN2 CLCN6 CLCNKA FXYD5 GABRA3 GABRA5 GABRA6 GRIK2 GRIK4 GRIK5 ITPR1 KCNAB1 KCNAB2 KCNF1 KCNG1 KCNH5 KCNMB2 KCNN1 KCNQ2 KCNQ3 MCOLN1 PLLP RYR1 SCN2A SCN7A SCNN1D TPCN1 TRPM7
